Paper: PMC10200929
Source: Rummagene, which extracts columns of genes from supplementary tables. Genes are given as human symbols even where the study used another organism, and not in the table's order.

Column: DataSheet_1.docx-2-gene
Caption: tendinopathy samples, were studied on the basis of scRNA-seq data ( Figures 1A , **S1**)  Click here for additional data file
Genes (6): PRDX1, PRDX2, PRDX3, PRDX4, PRDX5, PRDX6
